Source: Rummagene, which extracts columns of genes from supplementary tables. Genes are given as human symbols even where the study used another organism, and not in the table's order.

Genes (73): SUZ12, PRMT6, KLHL7, MYD88, RBBP5, SETBP1, EED, HYDIN, FAT4, SETDB1, SMYD2, SETD3, PRDM6, PRMT8, POT1, SI, KLHL6, KMT5C, SETMAR, KMT2C, PRDM7, SUV39H1, CARM1, KMT2E, KMT5B, BRAF, PMEL, SETD6, PRMT5, SETD4, PRDM1, SUV39H2, ZMYM3, WDR82, EZH1, SETD5, EZH2, ASH2L, PRMT2, PRMT1, NOTCH2, SETD1A, CHD2, SMYD1, SET, TP53, SETDB2, DOT1L, PRMT7, DST, NSD2, NOTCH1, KMT2A, KMT5A, ATM, SF3B2, BIRC3, EHMT1, CXXC1, SMYD3, EHMT2, ASH1L, FBXW7, SETD2, WDR5, MUC2, PRDM9, SETD7, NSD3, MEN1, SF3B1, NSD1, PRDM2
Column: leu2016134x1.docx-0-Gene_Name
Caption: Click here for additional data file

Paper: PMC5023049
